Paper: PMC10349072
Gene lists read by software from the paper's tables and supplementary files (Rummagene). Names were converted to human gene symbols, whatever the organism studied; row order is not kept.

Column: 41467_2023_39670_MOESM6_ESM.xlsx-Figure_S7c-Unnamed_0
Genes (5): SLC25A1, NT5C2, MATN1, MTG1, ATP8A2
